Source: Rummagene, which extracts columns of genes from supplementary tables. Genes are given as human symbols even where the study used another organism, and not in the table's order.

Genes (8): NRAS, HSPA4, PSMD14, RBP2, TRAF3, IL17D, MAPT, NDRG1
Column: fsurg-09-819491.nxml--IRGs
Caption: score contained eight IRGs, the coefficients and HR values of which are shown in **Table 1**  Prognostic-related immune genes obtained through Cox regression analysisHSPA4PSMD14RBP2MAPTTRAF3NDRG1NRASIL17D

Paper: PMC9349350
